Paper: PMC7708497
Gene lists read by software from the paper's tables and supplementary files (Rummagene). Names were converted to human gene symbols, whatever the organism studied; row order is not kept.

Column: 41597_2020_762_MOESM1_ESM.xlsx-Total_Score-hs_gene
Caption: cardiomyocytes to enrich for cell surface, membrane, and membrane-associated proteins via cationic colloidal silica beads**1**  Supplemental Table 1
Genes (550): ABAT, ABCB7, ABHD10, ABHD11, ABHD12, ACAA2, ACAD10, ACAD8, ACAD9, ACADM, ACADVL, ACAT1, ACIN1, ACO2, ACOT13, ACOT2, ACOX1, ACP2, ACSL1, ACTR1B, ADAM10, ADCY5, ADCY6, ADD1, ADPGK, AFG3L2, AGK, AGPS, AIFM1, AKAP1, ALCAM, ALDH1B1, ALDH3A2, ALDH4A1, ALDH5A1, ALDH6A1, ALYREF, ANTXR2, AOC3, AP3B1, APOOL, ARF3, ARID1A, ARL6IP5, ARVCF, ATP1A1, ATP1B1, ATP1B3, ATP2A2, ATP5F1A, ATP5F1B, ATP5F1C, ATP5F1D, ATP5MG, ATP5MK, ATP5PB, ATP5PF, ATP5PO, BASP1, BCAM, BCKDHA, BCKDHB, BCL2L13, BCLAF1, BDH1, BGN, BPHL, BSG, C1QBP, CANX, CASQ2, CAV1, CBR4, CBX5, CCDC90B, CD36, CD81, CDC5L, CDH2, CDS2, CHCHD3, CHD4, CISD2, CKAP4, CKMT2, CLPB, CLPP, CLPTM1, CLYBL, COBL, COL1A2, COL3A1, COL4A1, COL4A2, COQ3, COQ5, COQ6, COQ9, COX15, COX17, COX20, COX4I1, COX5B, COX6B1, COX6C, COX7A2, COXFA4, CPD, CPSF6, CPT1B, CPT2, CRAT, CS, CSTF3, CTNNA1, CTNNA3, CTNNB1, CTNND1, CTSB, CXADR, CYB5R3, CYC1, CYCS, DAG1, DAP3, DBT, DDX17, DDX42, DECR1, DEK, DES, DHRS4, DHX9, DKC1, DLAT, DLD, DLST, DMD, DNAJC10, DNAJC11, DSC2, DTNA, DTYMK, DYSF, ECH1, ECHS1, EMD, ERLIN2, ERMP1, ESYT1, ETFA, ETFB, ETFDH, FAHD1, FAM162A, FASTKD4, FBN1, FLOT1, FN1, FUBP1, GATD3, GFM1, GFM2, GJA1, GLG1, GLRX5, GLTP, GLUD1, GNA13, GNAI2, GNAQ, GNAS, GNB1, GNB2, GNB4, GOT2, GPD2, GRPEL1, GSTK1, GTF2I, GTF3C2, H1-2, H2AC4, H2AX, H2AZ1, H3-3A, H3C1, H4C1, HADH, HADHA, HADHB, HCCS, HCFC1, HDAC1, HDAC2, HDHD3, HIBADH, HINT2, HMOX2, HNRNPA1, HNRNPA2B1, HNRNPA3, HNRNPAB, HNRNPC, HNRNPD, HNRNPDL, HNRNPH1, HNRNPH2, HNRNPL, HNRNPM, HNRNPU, HNRNPUL2, HP1BP3, HSD17B10, HSD17B4, HSDL2, HSPA5, HSPA9, HSPB3, HSPD1, HSPE1, HSPG2, IARS2, IDH2, IDH3A, IDH3G, IGF2BP2, IMMT, ISOC2, ITGA1, ITGA7, ITGAV, ITGB1, IVD, JPH2, JUP, KHSRP, KRAS, KRT1, KRT10, KRT14, KRT16, KRT18, KRT2, KRT5, KRT6A, KRT8, KTN1, LACTB, LAMA2, LAMA4, LAMA5, LAMB2, LAMC1, LBR, LCLAT1, LEMD2, LEMD3, LETM1, LMAN1, LMAN2, LMF2, LMNA, LMNB1, LMNB2, LONP1, LPL, LRPPRC, LRRC10, LUC7L2, M6PR, MACROH2A1, MACROH2A2, MAGOH, MAN2A1, MAN2B1, MAOA, MARCHF5, MATR3, MAVS, MCAM, MCAT, MCCC1, MCCC2, MDH2, ME3, MECP2, MECR, MFGE8, MFN2, MGST3, MLYCD, MMUT, MPC2, MRPL10, MRPL13, MRPL37, MRPL39, MRPL4, MRPL44, MRPL9, MRPS11, MRPS22, MRPS27, MRPS28, MRPS30, MRPS31, MRRF, MSN, MTARC2, MTCH2, MTX2, MYADM, MYBBP1A, MYDGF, MYH10, MYH11, MYH3, MYH6, MYH7, MYH8, MYH9, MYL2, MYL3, MYOF, MYOM1, NCLN, NCSTN, NDUFA10, NDUFA11, NDUFA12, NDUFA3, NDUFA5, NDUFA6, NDUFA7, NDUFA8, NDUFA9, NDUFAB1, NDUFAF1, NDUFAF4, NDUFB10, NDUFB11, NDUFB4, NDUFB5, NDUFB6, NDUFB8, NDUFB9, NDUFC2, NDUFS1, NDUFS2, NDUFS3, NDUFS4, NDUFS5, NDUFS6, NDUFS7, NDUFS8, NDUFV1, NDUFV2, NDUFV3, NFIA, NFIB, NFU1, NID1, NIPSNAP2, NME3, NNT, NONO, NOP56, NPM1, NPTN, NSDHL, NSF, NUP133, NUP155, NUP35, OBSCN, OCIAD1, OGDH, OPA1, OXA1L, OXCT1, PAM, PBXIP1, PCCB, PCM1, PCYOX1, PDCD11, PDHA1, PDHB, PDHX, PDK1, PDK2, PDK3, PDS5A, PGRMC2, PHB1, PHB2, PIGS, PITRM1, PLRG1, PMPCB, PNN, PNPT1, POLDIP2, POPDC1, POPDC2, POSTN, PPIF, PPOX, PPP1CC, PRKAB2, PRPF8, PRPH, PSPC1, PTBP1, PTBP2, PTGES2, PTGFRN, PTPRM, RAB11A, RAB4A, RAB5B, RAC1, RALY, RANBP2, RAP1A, RAP1B, RBM14, RCC1, REEP5, RHOT1, RHOT2, RPN1, RPN2, RRAS, RTN4IP1, S100A10, SAFB2, SAMM50, SARNP, SCAMP1, SCAMP2, SCP2, SDHA, SDHB, SDHC, SDR39U1, SEC22B, SERBP1, SERPINH1, SF3A1, SF3A3, SF3B1, SFPQ, SGCB, SGCG, SLC12A7, SLC16A1, SLC25A11, SLC25A12, SLC25A13, SLC25A20, SLC25A24, SLC25A29, SLC25A3, SLC25A4, SLC25A46, SLC25A5, SLC44A2, SLC8A1, SLTM, SMARCA4, SMARCC1, SMARCC2, SMC1A, SMC3, SMU1, SNRNP40, SNRPA1, SNTA1, SNTB1, SNU13, SOD2, SORBS1, SPCS2, SPG7, SPR, SPRYD4, SPTLC2, SRL, SRRM2, SRSF3, SSR4, STAU1, STOM, STOML2, STRBP, STRN3, STT3A, STT3B, STX12, SUCLA2, SUCLG1, SUCLG2, SUN1, SUN2, SUOX, SUPT16H, SYNE1, SYNJ2BP, SYNPO2L, TACO1, TARDBP, TCERG1, TFRC, THBS1, THNSL1, THY1, TIMM44, TIMM50, TLN2, TM9SF4, TMED9, TMEM14C, TMEM65, TMPO, TMTC3, TMX3, TOMM70, TOR1AIP1, TOR1AIP2, TRIM28, TRIM63, TTN, TUFM, TXN2, TXNRD2, UBAP2L, UBR5, UQCC1, UQCRB, UQCRC1, UQCRC2, UQCRFS1, VAPA, VDAC1, VDAC2, VDAC3, YARS2, YES1

Column: 41597_2020_762_MOESM1_ESM.xlsx-Mito-hs_gene
Caption: cardiomyocytes to enrich for cell surface, membrane, and membrane-associated proteins via cationic colloidal silica beads**1**  Supplemental Table 1
Genes (228): ABAT, ABCB7, ABHD10, ABHD11, ACAA2, ACAD8, ACAD9, ACADM, ACADVL, ACAT1, ACO2, ACOT2, ACSL1, AFG3L2, AGK, AIFM1, AKAP1, ALDH1B1, ALDH4A1, ALDH5A1, ALDH6A1, APOOL, ATP5F1A, ATP5F1B, ATP5F1C, ATP5F1D, ATP5MG, ATP5MK, ATP5PB, ATP5PF, ATP5PO, BCKDHA, BCKDHB, BDH1, C1QBP, CBR4, CCDC90B, CDS2, CHCHD3, CISD2, CKMT2, CLPB, CLPP, CLYBL, COQ3, COQ5, COQ9, COX15, COX17, COX20, COX4I1, COX5B, COX6B1, COX6C, COX7A2, COXFA4, CPT1B, CPT2, CRAT, CS, CYC1, CYCS, DAP3, DBT, DECR1, DLAT, DLD, DLST, DNAJC11, ECH1, ECHS1, ETFA, ETFB, ETFDH, FAM162A, FASTKD4, GATD3, GFM1, GFM2, GLRX5, GLUD1, GPD2, GRPEL1, GSTK1, HADH, HADHA, HADHB, HCCS, HIBADH, HINT2, HSD17B10, HSPA9, HSPD1, HSPE1, IARS2, IDH2, IDH3A, IDH3G, IMMT, IVD, LACTB, LETM1, LONP1, LRPPRC, MAOA, MARCHF5, MAVS, MCAT, MCCC1, MCCC2, MDH2, ME3, MECR, MFN2, MLYCD, MMUT, MPC2, MRPL10, MRPL13, MRPL37, MRPL39, MRPL4, MRPL44, MRPL9, MRPS11, MRPS22, MRPS27, MRPS28, MRPS30, MRPS31, MRRF, MTARC2, MTCH2, MTX2, NDUFA10, NDUFA11, NDUFA12, NDUFA3, NDUFA5, NDUFA6, NDUFA7, NDUFA8, NDUFA9, NDUFAB1, NDUFAF1, NDUFAF4, NDUFB10, NDUFB11, NDUFB4, NDUFB5, NDUFB6, NDUFB8, NDUFB9, NDUFC2, NDUFS1, NDUFS2, NDUFS3, NDUFS4, NDUFS5, NDUFS6, NDUFS7, NDUFS8, NDUFV1, NDUFV2, NDUFV3, NFU1, NIPSNAP2, NNT, OGDH, OPA1, OXA1L, OXCT1, PCCB, PDHA1, PDHB, PDHX, PDK1, PDK2, PDK3, PHB1, PHB2, PITRM1, PMPCB, PNPT1, PPIF, PPOX, RHOT1, RHOT2, RTN4IP1, SAMM50, SDHA, SDHB, SDHC, SLC25A11, SLC25A12, SLC25A13, SLC25A20, SLC25A24, SLC25A29, SLC25A3, SLC25A4, SLC25A46, SLC25A5, SOD2, SPG7, STOML2, SUCLA2, SUCLG1, SUCLG2, SUOX, SYNJ2BP, TACO1, TIMM44, TIMM50, TMEM14C, TOMM70, TUFM, TXN2, TXNRD2, UQCC1, UQCRB, UQCRC1, UQCRC2, UQCRFS1, VDAC1, VDAC2, VDAC3, YARS2

Column: 41597_2020_762_MOESM1_ESM.xlsx-Nucleus-hs_gene
Caption: cardiomyocytes to enrich for cell surface, membrane, and membrane-associated proteins via cationic colloidal silica beads**1**  Supplemental Table 1
Genes (125): ACIN1, ALYREF, ARID1A, BCL2L13, BCLAF1, CBX5, CDC5L, CHD4, CPSF6, CSTF3, DAG1, DDX17, DDX42, DEK, DES, DHX9, DKC1, EMD, FUBP1, GNA13, GNAQ, GTF2I, GTF3C2, H1-2, H2AC4, H2AX, H2AZ1, H3-3A, H3C1, H4C1, HCFC1, HDAC1, HDAC2, HNRNPA1, HNRNPA2B1, HNRNPA3, HNRNPAB, HNRNPC, HNRNPD, HNRNPDL, HNRNPH1, HNRNPH2, HNRNPL, HNRNPM, HNRNPU, HNRNPUL2, HP1BP3, HSPB3, IGF2BP2, ISOC2, KHSRP, KRT14, KRT18, KRT8, LBR, LEMD2, LEMD3, LMNA, LMNB1, LMNB2, LRRC10, LUC7L2, MACROH2A1, MACROH2A2, MAGOH, MATR3, MECP2, MYBBP1A, NFIA, NFIB, NONO, NOP56, NPM1, NUP133, NUP155, NUP35, PBXIP1, PDCD11, PDS5A, PLRG1, PNN, POLDIP2, PPP1CC, PRPF8, PSPC1, PTBP1, PTBP2, RALY, RANBP2, RBM14, RCC1, SAFB2, SARNP, SDR39U1, SERBP1, SF3A1, SF3A3, SF3B1, SFPQ, SLTM, SMARCA4, SMARCC1, SMARCC2, SMC1A, SMC3, SMU1, SNRNP40, SNRPA1, SNU13, SPRYD4, SRRM2, SRSF3, SUN1, SUN2, SUPT16H, SYNE1, TARDBP, TCERG1, TMPO, TOR1AIP1, TRIM28, TRIM63, TTN, UBR5, VAPA

Column: 41597_2020_762_MOESM1_ESM.xlsx-Cytosol-hs_gene
Caption: cardiomyocytes to enrich for cell surface, membrane, and membrane-associated proteins via cationic colloidal silica beads**1**  Supplemental Table 1
Genes (32): ACOT13, ACTR1B, BPHL, CTNNA3, CTNND1, DTNA, FAHD1, GLTP, GNAI2, GNB2, JUP, MYH10, MYH3, MYH6, MYH7, MYH8, MYH9, MYL3, MYOM1, NSF, PCM1, PRPH, RAP1B, SCP2, SGCB, SGCG, SPR, STOM, STRBP, STRN3, SYNPO2L, YES1

Column: 41597_2020_762_MOESM1_ESM.xlsx-Membrane-hs_gene
Caption: cardiomyocytes to enrich for cell surface, membrane, and membrane-associated proteins via cationic colloidal silica beads**1**  Supplemental Table 1
Genes (63): ADCY5, ADCY6, ADD1, ALCAM, ANTXR2, AOC3, ATP1A1, ATP1B1, ATP1B3, BASP1, BCAM, BSG, CD81, CDH2, CLPTM1, COBL, CPD, CTNNA1, CTNNB1, CXADR, DMD, DSC2, DYSF, ESYT1, FLOT1, GJA1, GNAS, GNB1, GOT2, ITGA1, ITGA7, ITGAV, ITGB1, JPH2, KRAS, KRT1, MCAM, MSN, MYADM, MYOF, NCSTN, NPTN, OBSCN, PGRMC2, POPDC1, POPDC2, PTPRM, RAB11A, RAB5B, RAC1, RAP1A, RRAS, SLC12A7, SLC16A1, SLC44A2, SLC8A1, SNTA1, SNTB1, SORBS1, TFRC, THY1, TLN2, TMEM65

Column: 41597_2020_762_MOESM1_ESM.xlsx-Organelle-hs_gene
Caption: cardiomyocytes to enrich for cell surface, membrane, and membrane-associated proteins via cationic colloidal silica beads**1**  Supplemental Table 1
Genes (65): ABHD12, ACOX1, ACP2, ADAM10, AGPS, ALDH3A2, AP3B1, ARF3, ARL6IP5, ATP2A2, CANX, CASQ2, CAV1, CD36, CKAP4, COQ6, CTSB, CYB5R3, DHRS4, DNAJC10, ERLIN2, ERMP1, GLG1, HMOX2, HSD17B4, HSDL2, HSPA5, KTN1, LCLAT1, LMAN1, LMAN2, LMF2, M6PR, MAN2A1, MAN2B1, MGST3, MYH11, NCLN, NSDHL, OCIAD1, PCYOX1, PIGS, PTGES2, PTGFRN, RAB4A, REEP5, RPN1, RPN2, SCAMP1, SCAMP2, SEC22B, SERPINH1, SPCS2, SPTLC2, SRL, SSR4, STAU1, STT3A, STT3B, STX12, TM9SF4, TMED9, TMTC3, TMX3, TOR1AIP2

Column: 41597_2020_762_MOESM1_ESM.xlsx-Secreted-hs_gene
Caption: cardiomyocytes to enrich for cell surface, membrane, and membrane-associated proteins via cationic colloidal silica beads**1**  Supplemental Table 1
Genes (22): ADPGK, BGN, COL1A2, COL3A1, COL4A1, COL4A2, FBN1, FN1, HSPG2, KRT10, LAMA2, LAMA4, LAMA5, LAMB2, LAMC1, LPL, MFGE8, MYDGF, NID1, PAM, POSTN, THBS1
